Paper: PMC5683385
Gene lists read by software from the paper's tables and supplementary files (Rummagene). Names were converted to human gene symbols, whatever the organism studied; row order is not kept.

Column: 12885_2017_3729_MOESM2_ESM.xlsx-Supp_Table_1-Unnamed_10
Caption: Collectively, the 8 gene-lists consisted of 178**2**  Additional tables on NEPC gene-lists, meta-9 genes, and LIMMA comparisons. (XLSX 266 kb)
Genes (80): ABCC8, ABHD8, ABLIM2, ACTL6B, ADAM22, ADAMTS18, ADCYAP1, ADGRL1, AFP, AGBL4, AMER3, ANLN, APLP1, ARHGAP11B, ASF1B, ASPHD1, ASPM, BEX1, BSN, C14orf132, C9orf40, CA9, CADPS, CCNE2, CDC25C, CDKN2A, CELF4, CENPF, CHAF1B, CHGA, CHGB, CPT1C, CRMP1, DNMT1, DPP9, DPYSL5, DSCAML1, E2F2, FBXO43, FGF12, FGF9, FXYD6, GABBR2, GPR153, GPRIN1, HCN2, HJURP, HOXC10, INA, KCNC1, KIF20A, KIF5A, KNL1, MAP1B, MARCHF4, MYT1, NEK2, NFASC, NKX2-1, NRM, PLK1, PLP2, RAB3C, RIBC2, RIPPLY3, SEZ6, SGCE, SH3GL2, SLC18A1, SNAP25, SSBP4, STMN3, SYP, TACC3, TIMM29, TOP2A, TRIM9, UBE2C, UBE2S, UNC80

Column: 12885_2017_3729_MOESM2_ESM.xlsx-Supp_Table_1-Unnamed_11
Caption: Collectively, the 8 gene-lists consisted of 178**2**  Additional tables on NEPC gene-lists, meta-9 genes, and LIMMA comparisons. (XLSX 266 kb)
Genes (56): ADAMTS14, AMH, AP3B2, ARK2C, ASCL1, ATP1A3, AURKA, AURKB, BEND5, BIRC5, CAMK2N2, CAND2, CCDC28B, CCNF, CDC7, CERK, CHRM4, CRYBA2, DDC, DENND2A, DTX1, EEIG1, ELAVL3, GDAP1, GOLGA7B, GRIN2D, GRP, HNRNPM, HS3ST6, INSRR, IQGAP3, JAKMIP2, KCNJ6, KIF23, KIT, KLHL14, KPNA2, MARCHF11, MAST1, MLLT11, MTCL3, MYBL2, NPC1L1, NPPB, OSBPL6, PCSK1, PGBD5, PRR11, PTPRN2, RRM2, SCG2, SLC6A17, STXBP1, TMEM63C, TMPRSS6, USH1C

Column: 12885_2017_3729_MOESM2_ESM.xlsx-Supp_Table_1-Unnamed_12
Caption: Collectively, the 8 gene-lists consisted of 178**2**  Additional tables on NEPC gene-lists, meta-9 genes, and LIMMA comparisons. (XLSX 266 kb)
Genes (52): ADORA1, ANO8, BRME1, C1QL1, CA10, CACNA1A, CCDC93, CDC20, CDC6, CELF3, CHRNB2, CHST8, CIT, DISP2, DNAI2, DONSON, DUSP26, DYNC2I2, EZH2, FAM171A2, FANCA, GRM8, HCN4, HOXC9, ITPR3, KCNA4, KCNH6, KCNK3, KLHL32, KNTC1, LEMD1, NOVA1, NR0B2, NTN3, OGDHL, PAM, PCDH8, PTTG1, SALL2, SEMA5A, SIX2, ST18, STX2, STXBP5L, TECR, TMEM145, TPX2, TUBB2B, UHRF1, UNC13A, UNC5A, WWOX

Column: 12885_2017_3729_MOESM2_ESM.xlsx-Supp_Table_1-Unnamed_13
Caption: Collectively, the 8 gene-lists consisted of 178**2**  Additional tables on NEPC gene-lists, meta-9 genes, and LIMMA comparisons. (XLSX 266 kb)
Genes (42): ARHGAP11A, ASTN1, C21orf58, CAMK1D, CCNB2, CDCA8, CFAP61, CGA, CIMIP2C, CKAP2L, DNAJC6, DTL, FAM163B, FANCC, FGF11, GPR173, HES6, ILF3, KCNB2, LHX2, LMNB2, LMO3, LZTS1, NOL4, NUF2, OPRD1, PCSK1N, PDZD4, RUNDC3A, SAMD1, SCN8A, STMN1, SYN1, SYT5, TAGLN3, TLCD3B, TMEM176A, TMEM179, UBE2T, VGF, WDR76, ZIC2

Column: 12885_2017_3729_MOESM2_ESM.xlsx-Supp_Table_1-Unnamed_14
Caption: Collectively, the 8 gene-lists consisted of 178**2**  Additional tables on NEPC gene-lists, meta-9 genes, and LIMMA comparisons. (XLSX 266 kb)
Genes (38): ASXL3, BMAL2, CABP7, CARMIL3, CCDC150, CDHR2, CLSPN, CNPY4, DAPL1, DLL3, EEF1A2, EFNB3, GCHFR, HACL2, HMGN3, KCNH3, KIAA0408, KIF2C, LPL, MAPRE2, NKX2-2, PCBP3, PCSK2, PHYHIPL, PIMREG, PLEKHH2, PNPLA6, REEP1, SCAMP5, SCGN, SKA1, STX1A, SYNGR4, TIMELESS, TLE2, VWA5B2, WDR62, ZBTB8B

Column: 12885_2017_3729_MOESM2_ESM.xlsx-Supp_Table_1-Unnamed_15
Caption: Collectively, the 8 gene-lists consisted of 178**2**  Additional tables on NEPC gene-lists, meta-9 genes, and LIMMA comparisons. (XLSX 266 kb)
Genes (37): BRSK1, BUB1, CADM2, CDK5R2, CNIH2, CRTC1, DNER, EID2B, GCK, GGH, GINS1, HOXD3, INCENP, KIF1A, LRTM2, MAD2L2, MEST, NUSAP1, ODAD3, PCNA, PEG10, PLS1, PLXNA2, POLRMT, RIMS2, RUMY2, SLC12A5, SLC4A11, SPC24, SRRM3, SYT4, TCF19, TLE6, TLX1, TNNT1, ZDHHC13, ZNF367

Column: 12885_2017_3729_MOESM2_ESM.xlsx-Supp_Table_1-Unnamed_16
Caption: Collectively, the 8 gene-lists consisted of 178**2**  Additional tables on NEPC gene-lists, meta-9 genes, and LIMMA comparisons. (XLSX 266 kb)
Genes (34): BUB1B, C12orf56, CDC25B, CELSR2, CEP131, COXFA4L2, CPLX2, CTPS1, ELAVL4, EVA1A, GINS2, GNG4, IGFBPL1, INSM2, JAG2, KCNH7, KIFC1, MANEAL, MYCN, ONECUT2, PHF19, PPP2R2B, PSD, PSIP1, REEP2, SLC25A19, SMPD3, SRRM4, SYT13, TFF3, TMEM151A, TMOD2, TNFRSF25, ZMYM3

Column: 12885_2017_3729_MOESM2_ESM.xlsx-Supp_Table_1-Unnamed_17
Caption: Collectively, the 8 gene-lists consisted of 178**2**  Additional tables on NEPC gene-lists, meta-9 genes, and LIMMA comparisons. (XLSX 266 kb)
Genes (32): CA8, CEL, CENPA, CEP78, DCAF15, DPF1, FAM184A, GNAO1, GRM4, GTSE1, KCNH2, KCNMB2, LCN15, LMNB1, MAPK8IP1, MYO7A, NPTX1, PSPN, PSRC1, PTCHD4, RGS7, RNASEH2A, RPS6KL1, SCG3, SLC27A3, ST6GAL2, SVOP, TEDC2, TMEM169, TSPEAR, USP11, XKR7

Column: 12885_2017_3729_MOESM2_ESM.xlsx-Supp_Table_1-Unnamed_18
Caption: Collectively, the 8 gene-lists consisted of 178**2**  Additional tables on NEPC gene-lists, meta-9 genes, and LIMMA comparisons. (XLSX 266 kb)
Genes (30): CDKN2C, CENPV, CER1, DDX11, DISP3, E2F1, ESPL1, FIMP1, FOXD2, HAUS8, HEPACAM2, HOXD11, KIAA0319, KIF14, LHFPL7, LINGO2, MBD3, MKI67, NCAM1, NRCAM, RHEBL1, RIMBP2, RTBDN, SNX30, TEKT2, TMEM198, TMEM74, TYMS, WSCD1, ZFHX2

Column: 12885_2017_3729_MOESM2_ESM.xlsx-Supp_Table_1-Unnamed_19
Caption: Collectively, the 8 gene-lists consisted of 178**2**  Additional tables on NEPC gene-lists, meta-9 genes, and LIMMA comparisons. (XLSX 266 kb)
Genes (28): CELSR3, CEP55, DNM1, DOT1L, ENO2, FAM161A, FRMD5, HCN3, HEY2, INSM1, KIF18B, KIF19, MELTF, NDST4, NEURL1, NMU, PROX1, RAB39A, RNFT2, SEC11C, SNCB, SPC25, TRIR, TSEN54, TUBA1B, UGT8, UNC79, ZWINT

Column: 12885_2017_3729_MOESM2_ESM.xlsx-Supp_Table_1-Unnamed_20
Caption: Collectively, the 8 gene-lists consisted of 178**2**  Additional tables on NEPC gene-lists, meta-9 genes, and LIMMA comparisons. (XLSX 266 kb)
Genes (48): ABCC4, ACOX3, ACP3, ACSM1, ACSM3, ADAM9, ALDH1A2, ALDH1A3, ALDH6A1, ALOX15B, ANGPT1, ANXA3, AR, ARL1, CCL2, CCN1, CCND1, CRISPLD1, CUX2, CYP1B1, CYP39A1, ELL2, ERGIC1, FAM241A, GLIPR2, HLA-DRA, KLK2, MALT1, METAP1D, MPZL2, MS4A2, MSMB, PLPP1, POLB, PRKCH, PTGER2, RDH11, RGS10, SLAIN2, SLC39A6, SLC39A8, SMO, SRARP, SUOX, TMPRSS2, TRPS1, YAP1, ZNF697

Column: 12885_2017_3729_MOESM2_ESM.xlsx-Supp_Table_1-Unnamed_21
Caption: Collectively, the 8 gene-lists consisted of 178**2**  Additional tables on NEPC gene-lists, meta-9 genes, and LIMMA comparisons. (XLSX 266 kb)
Genes (33): ADAMTS19, ADTRP, ATP1A2, C1QTNF9, C6orf132, CAB39L, CDH3, CLDN8, COBLL1, COXFA4L3, DSC3, EDA, GRHL2, GSTA3, HPGD, KLK3, LATS2, LRRC26, LTF, MID2, NAMPT, NKX3-1, PLEKHS1, PMEPA1, PRNP, RAB27A, RANBP3L, RHOU, SLC25A16, SLC45A3, SPATA13, STEAP2, WWP1

Column: 12885_2017_3729_MOESM2_ESM.xlsx-Supp_Table_1-Unnamed_22
Caption: Collectively, the 8 gene-lists consisted of 178**2**  Additional tables on NEPC gene-lists, meta-9 genes, and LIMMA comparisons. (XLSX 266 kb)
Genes (27): ADAMTS3, AGR2, CCDC69, CFB, CHRM1, CPEB2, CPNE4, ENDOD1, GYS1, HEXIM1, IL33, LXN, MPP7, MYOF, NLRP8, POLR3E, PSTPIP2, RFX6, RIPK2, SEMA3C, SLC27A6, SPDEF, STEAP1, STON1, THRB, TUT7, ZC3H12A

Column: 12885_2017_3729_MOESM2_ESM.xlsx-Supp_Table_1-Unnamed_23
Caption: Collectively, the 8 gene-lists consisted of 178**2**  Additional tables on NEPC gene-lists, meta-9 genes, and LIMMA comparisons. (XLSX 266 kb)
Genes (24): ADPGK, ANXA1, CHPT1, CHSY1, COLEC12, FAS, FBP1, KIAA1210, MMP7, NANS, NPR3, PAGE4, PGC, PRSS23, PTGS2, RBL2, RNF43, RRAS, RRAS2, SLC7A13, STEAP4, STON1-GTF2A1L, TPD52L1, TRPV6

Column: 12885_2017_3729_MOESM2_ESM.xlsx-Supp_Table_1-Unnamed_24
Caption: Collectively, the 8 gene-lists consisted of 178**2**  Additional tables on NEPC gene-lists, meta-9 genes, and LIMMA comparisons. (XLSX 266 kb)
Genes (21): ANO7, ARHGAP6, CLIP4, CROT, CYTH1, FECH, GALM, KIF1C, MOXD1, NAP1L2, NUDT19, PRR16, PTGDS, REST, RGS13, SEL1L, SERINC5, SLC26A3, SLC9A9, TACC2, TRPM4

Column: 12885_2017_3729_MOESM2_ESM.xlsx-Supp_Table_1-Unnamed_25
Caption: Collectively, the 8 gene-lists consisted of 178**2**  Additional tables on NEPC gene-lists, meta-9 genes, and LIMMA comparisons. (XLSX 266 kb)
Genes (18): AP1S3, BAG3, CWH43, DCAF6, FOLH1, GATA2, GLB1L2, LDAH, NFIL3, OAS2, RNF185, SERP1, SH3RF1, SLC26A4, SLC2A12, SNTB2, SP1, TACSTD2

Column: 12885_2017_3729_MOESM2_ESM.xlsx-Supp_Table_1-Unnamed_26
Caption: Collectively, the 8 gene-lists consisted of 178**2**  Additional tables on NEPC gene-lists, meta-9 genes, and LIMMA comparisons. (XLSX 266 kb)
Genes (17): ARFGAP3, BCAS1, DTD2, GPR160, GREB1, HOXB13, LRRC18, NIBAN1, NUDT4, OR10H1, RSPO2, SIDT1, SLC30A4, SOX14, SYPL1, TMCC3, TSLP

Column: 12885_2017_3729_MOESM2_ESM.xlsx-Supp_Table_1-Unnamed_27
Caption: Collectively, the 8 gene-lists consisted of 178**2**  Additional tables on NEPC gene-lists, meta-9 genes, and LIMMA comparisons. (XLSX 266 kb)
Genes (16): BANK1, ELK4, GJA1, IDH1, IL1R1, IMMP2L, MIPEP, PACSIN3, PLA2G2F, SAR1B, SIM2, SLC52A3, TCIM, THEMIS, TMEM144, TRIB1

Column: 12885_2017_3729_MOESM2_ESM.xlsx-Supp_Table_1-Unnamed_28
Caption: Collectively, the 8 gene-lists consisted of 178**2**  Additional tables on NEPC gene-lists, meta-9 genes, and LIMMA comparisons. (XLSX 266 kb)
Genes (16): BRI3, CAMKK2, GCSAML, HOXA13, KL, LACTB, MON1B, PDCD6IP, PLA2G4F, PLEKHB2, SELE, SLC16A9, SYTL2, TMED3, TMEM87A, WDR43

Column: 12885_2017_3729_MOESM2_ESM.xlsx-Supp_Table_1-Unnamed_29
Caption: Collectively, the 8 gene-lists consisted of 178**2**  Additional tables on NEPC gene-lists, meta-9 genes, and LIMMA comparisons. (XLSX 266 kb)
Genes (14): C1orf56, CLCF1, GDE1, LDAF1, LUZP2, MESP1, MPPED2, PALS1, PLA2G7, POTEG, PSCA, SERHL2, SLC22A5, TNFAIP3

Column: 12885_2017_3729_MOESM2_ESM.xlsx-Supp_Table_3-Supp_Table_3_Overlaps_with_30_genes_up-expressed_in_MSKCC_metastases
Caption: Collectively, the 8 gene-lists consisted of 178**2**  Additional tables on NEPC gene-lists, meta-9 genes, and LIMMA comparisons. (XLSX 266 kb)
Genes (30): ANLN, ASPM, BUB1, CCNA2, CDK1, CENPF, CENPI, CEP85, CIT, DLGAP5, DTL, H3C2, JPT1, MCM4, MELK, MKI67, NCAPG, NUSAP1, PBK, PCNT, PRC1, PRR11, RRM2, SPAG5, STMN1, TOP2A, TPX2, UBE2C, UBE2T, ZNHIT3

Column: 12885_2017_3729_MOESM2_ESM.xlsx-Supp_Table_5-Supp_Table_5_Meta_genes_with_outlier_expression_in_60-80_9-12_of_15_high-grade_NEPC_patients
Caption: Collectively, the 8 gene-lists consisted of 178**2**  Additional tables on NEPC gene-lists, meta-9 genes, and LIMMA comparisons. (XLSX 266 kb)
Genes (96): ACADSB, ALDH1A3, AMER3, ARHGAP6, ARHGEF2, ARHGEF37, ASPM, ASXL3, BAALC, BMPR1B, BSN, CD9, CDCA8, CDKN2C, CDYL2, CELF4, CHRNA3, CKS1B, COLEC12, CPNE4, CREG1, CROT, CSGALNACT1, CWH43, CXXC4, CYP39A1, DBNDD2, DCX, DNM1, DONSON, DPYSL5, DSCAML1, ECI2, EFNA1, ELL2, EMB, EPN3, EZH2, FIRRM, FMN2, GATA2, GUCY1A1, H2AJ, HOXB3, IL1R1, ITGB5, JAKMIP2, KCNC3, KCNH3, KLK2, KPNA2, LGALSL, LHX2, LMO3, MARCHF11, MAST1, MLLT11, MLPH, MTARC2, NDRG4, NFASC, NOL4, PEG10, PHYHIPL, PIGV, PLA2G7, PLEKHG4B, PPM1H, PROX1, RAB27B, RAB3C, RDH11, REST, RIMS2, RIPK2, RNF182, RPRM, RWDD2A, SERINC5, SEZ6L, SGMS1, SH2D4A, SLC36A4, STEAP4, STX1A, SVOP, TACSTD2, TAGLN3, TMCO4, TMPRSS2, TPM4, TROAP, TRPM4, TRPV6, WWP1, ZNF217

Column: 12885_2017_3729_MOESM2_ESM.xlsx-Supp_Table_5-Unnamed_2
Caption: Collectively, the 8 gene-lists consisted of 178**2**  Additional tables on NEPC gene-lists, meta-9 genes, and LIMMA comparisons. (XLSX 266 kb)
Genes (99): ADCYAP1, ADD2, ADI1, AMD1, ANKRD65, APLP2, ARHGEF5, ATCAY, BLNK, CA10, CAMK1D, CDH2, CDKN2D, CELF3, CELSR2, CEP131, CHD7, CHGA, CHGB, CIB1, CPNE3, CPT1C, CREB3L4, CRTAC1, CRYL1, CTSH, CYB561, DUSP26, EFNA4, EHF, EID2B, FAH, FAM241A, FKBP5, FSD1, FYN, GALNT7, GLUD2, GNAZ, GPRIN1, GRHL2, HAUS1, HCN3, IDH1, KCNB2, KIRREL3, KLF9, KLHL14, KLK4, LAMP2, LDAF1, LIG1, LMNB1, LPAR6, LTBR, MLEC, MPZL2, MTARC1, NFIX, NHSL3, NOTCH2, NR0B2, NRCAM, NRM, NRTN, NRXN1, PDGFA, PIEZO1, PLEKHH1, PLIN3, PNPLA4, POLD1, PPP2R3A, PRELID2, PSRC1, PTPRH, RB1, RIMBP2, RNASEH2A, RUNX1T1, S100A11, SCG3, SETD7, SFT2D1, SGMS2, SIDT2, SIX2, SLC35F2, SLCO3A1, SLITRK6, SRRM3, SRXN1, TLCD3B, TMEM179, TMEM184C, TMEM192, UBE2S, ZHX2, ZNF350

Column: 12885_2017_3729_MOESM2_ESM.xlsx-Supp_Table_5-Unnamed_4
Caption: Collectively, the 8 gene-lists consisted of 178**2**  Additional tables on NEPC gene-lists, meta-9 genes, and LIMMA comparisons. (XLSX 266 kb)
Genes (75): ACTL6B, ACYP1, AMDHD1, BEX1, CACNA1A, CALD1, CEP72, CLSPN, CPLX2, DAND5, DERA, DHRS3, DNASE2B, E2F7, E2F8, EIF4EBP3, ERFE, ESPL1, FOLH1, FZD9, GALNT11, GASK1B, GRIN2C, HAUS8, HOXD10, ITGAV, KCTD11, KCTD16, KIF19, KNTC1, MCM2, MCM3, NGB, NPPB, NSG2, NUDT4, OCIAD2, PEX11A, POU3F2, POU4F1, PROSER2, PSIP1, RBM38, REXO2, RFX2, RGS7, RHEBL1, SCG2, SERP1, SMO, SNCAIP, STAP2, STMN3, SULT4A1, SV2B, SYPL1, SYT13, TAOK3, TARP, TIMELESS, TLE2, TMEM144, TMEM61, TMEM87A, TNFRSF1A, TNFRSF25, TUBA1C, TUT7, TYMS, VGF, VIPR1, YBX3, ZCCHC24, ZNF613, ZNF615

Column: 12885_2017_3729_MOESM2_ESM.xlsx-Supp_Table_5-Unnamed_6
Caption: Collectively, the 8 gene-lists consisted of 178**2**  Additional tables on NEPC gene-lists, meta-9 genes, and LIMMA comparisons. (XLSX 266 kb)
Genes (27): CALCA, CDKAL1, CDKN2A, CRABP1, ERC2, FOXA2, FRMD5, GRP, HES6, ITGB3BP, MCM6, NAV2, NELL1, NHS, PAFAH1B3, PGBD5, PRC1, REEP2, SCN3A, SHOX2, SSRP1, TCERG1L, TERT, TEX30, TOP2A, TPX2, ZNF711

Column: 12885_2017_3729_MOESM2_ESM.xlsx-Supp_Table_6-Supp_Table_6_LIMMA_differentially_expressed_genes_in_JHU-FFPE_16_SCPC_versus_16_AdCa
Caption: Collectively, the 8 gene-lists consisted of 178**2**  Additional tables on NEPC gene-lists, meta-9 genes, and LIMMA comparisons. (XLSX 266 kb)
Genes (73): B3GNT7, BMAL2, CDC25A, CDC45, CDK1, CENPH, CENPI, CFAP20DC, CHEK1, CKAP2L, CLSPN, CXCL8, DEFB105A, DPYSL5, DTL, E2F7, EFR3B, ESCO2, ESPL1, GAS2L3, GINS2, GRIN1, H2AC13, H2AC14, H2BC17, H3C2, HJURP, HMMR, HOXC9, KIF14, KIF2C, KIF4B, KRT20, KRTAP12-1, KSR2, LIN9, LMNB1, MAGEB18, MND1, NCAPG2, NMU, OCM, OR1S1, OR2A2, OR4F17, OR4F5, OR4N2, PAX6, PBK, PGBD1, PLEKHG4B, PLSCR2, PTGER3, RAB3C, RAD51AP1, RMI2, RNASEH2A, RTKN2, SKA3, SMR3B, SPC24, STMN1, STRIP2, TIMELESS, TRIM43, TRIM49B, TRMT9B, TTPA, UBE2C, UHRF1, USP17L26, WDR76, ZNF367

Column: 12885_2017_3729_MOESM2_ESM.xlsx-Supp_Table_6-Unnamed_7
Caption: Collectively, the 8 gene-lists consisted of 178**2**  Additional tables on NEPC gene-lists, meta-9 genes, and LIMMA comparisons. (XLSX 266 kb)
Genes (249): AAK1, AASS, ACOX3, ADAMTS1, ADRB2, AGR2, AHNAK, AKAP17A, ALDH1A3, ANKS6, AP1B1, APOD, AQP3, AUH, BAIAP2, BLNK, C11orf24, C19orf53, C2orf68, CA5B, CACNA1D, CACNB2, CANT1, CBLC, CCDC159, CCND1, CIB1, CIPC, CLCN6, CNOT12, COMT, CPEB2, CPNE4, CREB3L1, CRY2, CSAD, CSKMT, CTSH, CXCL12, CYTH1, DCAF5, DMD, DMXL1, DNAH1, DNAJC4, DPRX, DUSP16, EDC3, ENTPD5, EPN3, ERBB2, ERGIC1, ERN1, ESRP2, FAM53B, FHL3, FNBP1, FOXA1, FYCO1, FZD4, GDPGP1, GLTP, GOLGA2, GOLGB1, GPR160, GPRASP1, GPS1, GRHL2, GRINA, GSDMB, GTF3C1, GYPC, H2AJ, HDHD3, HDLBP, HEBP1, HEMK1, HMG20B, HMGXB3, HOXB13, HSF4, IDUA, IFNK, INTS5, IQANK1, IQSEC1, ITPR1, ITPRIPL2, JAM2, KATNIP, KCTD21, KLK2, KLK3, L3HYPDH, LIPH, LONP2, LRTOMT, LZTR1, MAFK, MALT1, MAN2C1, MAOA, MAPKAPK3, MARCHF8, MID1IP1, MKX, MNT, MXD4, MXRA5, NDRG2, NEU3, NFIL3, NFIX, NFKBIZ, NKX3-1, NMT2, NPIPB11, NPIPB3, NPIPB4, NPIPB5, NPIPB8, NUDT2, NUDT4, NUMA1, OLFML1, OSBP, OXA1L, P4HB, PALM2AKAP2, PARD3B, PBX3, PDE3A, PDE3B, PDE7B, PDE9A, PDXDC1, PDXK, PDZD2, PEX11A, PHC1, PIEZO1, PLA2G2A, PLEKHH1, PNKD, PNPO, PPAN, PREB, PRKAG2, PRKCD, PRKCH, PSD4, PSEN2, PTPN13, RAB3D, RAMP3, RASSF8, RBM47, RBMS3, RDH11, REEP6, REST, RGL2, RGS10, RNF125, RSRP1, SCYL1, SEC16A, SEL1L, SERINC4, SF1, SFXN4, SGMS1, SGSM2, SH2B1, SHLD2, SHROOM1, SIDT2, SIRAL2, SLAIN2, SLC25A30, SLC25A37, SLC25A6, SLC30A4, SLC36A1, SLC44A4, SLC7A6OS, SMARCA2, SNAP23, SORD, SPATA20, SPDEF, STEAP2, STN1, STX4, STX5, SUOX, SYNGR2, TACC2, TAOK3, TBC1D14, TBC1D17, TBL1Y, TCEAL8, TCTA, TMBIM1, TMC6, TMEM115, TMEM134, TMEM141, TMEM184A, TMEM205, TMEM268, TMEM50B, TMPRSS2, TOB1, TOB2, TRABD, TRIB1, TRPV6, TSC22D3, TSPAN1, TSPAN31, TTC6, TUBGCP6, TXNDC11, UPRT, UROS, UTP14C, UTRN, VMAC, VPS51, WASHC2A, XBP1, YAP1, YIPF2, YJEFN3, YPEL5, ZBTB43, ZC3H12A, ZDHHC7, ZFPL1, ZMAT1, ZNF263, ZNF350, ZNF577, ZNF652, ZNF692, ZSCAN32, ZSWIM8

Column: 12885_2017_3729_MOESM2_ESM.xlsx-Supp_Table_7-Unnamed_7
Caption: Collectively, the 8 gene-lists consisted of 178**2**  Additional tables on NEPC gene-lists, meta-9 genes, and LIMMA comparisons. (XLSX 266 kb)
Genes (1164): AADAT, AAK1, AASS, ABCC1, ABCC4, ABL1, ACAA1, ACACA, ACAD11, ACADSB, ACADVL, ACLY, ACO2, ACOX1, ACOX3, ACP3, ACP6, ACSL1, ACSM3, ACTL10, ADAMTS1, ADARB1, ADCY6, ADD1, ADGRL2, ADHFE1, ADIPOR2, ADPGK, ADPRM, ADRB2, AFF1, AGAP4, AGAP6, AGAP9, AGR2, AHNAK, AKAP17A, AKAP8L, AKTIP, ALDH18A1, ALDH1A3, ALDH6A1, ALG13, ALKBH3, ALOX15B, AMBRA1, AMD1, AMELX, AMELY, ANK3, ANKRD50, ANKS1A, ANKZF1, ANO7, ANTXR2, ANXA3, AP1B1, AP3M1, AP3S2, APLP2, APOD, APPL2, AQP3, AR, ARAF, ARCN1, ARFGAP2, ARFGEF2, ARFGEF3, ARFIP2, ARG2, ARHGAP29, ARHGAP6, ARHGDIA, ARHGEF12, ARHGEF17, ARHGEF26, ARHGEF38, ARHGEF9, ARID5B, ARL1, ARL14EP, ARMCX3, ARMCX5, ARMH3, ARSD, ASAH1, ASCC2, ATF4, ATF7, ATG14, ATG2B, ATL2, ATOSA, ATP6V1G1, ATP7A, ATP8B1, ATXN1, ATXN2, AUH, AVPI1, B3GALNT2, BABAM2, BACE2, BAIAP2, BAIAP2L1, BAZ2A, BBS4, BBX, BCAM, BCAS1, BCL2L2, BCLAF3, BECN1, BEND4, BET1L, BEX4, BICRAL, BIRC6, BKGD, BLNK, BLOC1S6, BMPR1A, BMPR1B, BOD1, BORCS7, BRAF, BRD2, BRWD1, BTRC, C11orf24, C19orf53, C1RL, C1orf115, C1orf116, C1orf21, C2CD2, C6orf132, C8orf34, C9orf152, CA5B, CAB39L, CACNA1D, CACNB2, CALCOCO1, CALCOCO2, CAMKK2, CANT1, CAPN3, CAPN5, CASC3, CASZ1, CAT, CBLC, CBR3, CCDC125, CCDC159, CCDC160, CCDC186, CCDC50, CCND1, CCNG1, CCNG2, CCNI, CCPG1, CD3G, CD9, CDC37, CDC42BPB, CDK5RAP3, CDKL5, CDNF, CERS4, CFAP126, CFAP68, CFAP70, CFLAR, CGNL1, CHD2, CHD3, CHD9, CHKB, CHURC1, CIB1, CILK1, CIPC, CIRBP, CITED2, CLCN3, CLDN8, CLHC1, CLIP1, CLK1, CLK4, CNDP2, CNOT12, CNTLN, COBLL1, COG3, COG5, COG7, COL4A3, COLEC12, COMT, COPB1, COPB2, COPG1, COPS7A, COQ7, CORO1B, CPEB2, CPNE3, CPNE4, CRADD, CRAT, CREB3L1, CREB3L2, CREB3L4, CREBBP, CREBL2, CREBZF, CROT, CRTAP, CRY2, CRYL1, CRYM, CSAD, CSGALNACT1, CSNK1D, CTAGE15, CTDSP1, CTDSPL, CTNND1, CTSH, CTTN, CUX1, CWH43, CX3CL1, CXCL14, CYB5D1, CYFIP1, CYP2R1, CYTH1, DAPK1, DCAF11, DCAF5, DCAF6, DCXR, DDB1, DDI2, DDX17, DDX42, DDX56, DDX6, DEGS1, DENND10, DENND11, DGKD, DHRS7, DHTKD1, DHX32, DIAPH2, DICER1, DIO2, DIP2A, DIP2B, DMD, DMXL1, DNAH1, DNAJC4, DOCK1, DOCK5, DOCK7, DOLK, DOP1B, DPP4, DPRX, DRG2, DSC2, DUSP16, ECHDC2, ECI2, ECM2, ECPAS, EDC3, EDF1, EDNRA, EDRF1, EEA1, EEF1A1, EEF2, EEF2K, EFNA4, EGFR, EHF, EIF2AK1, EIF2AK3, EIF2AK4, EIF2S3, EIF3H, EIF3L, EIF4B, EIF4G1, ELAPOR1, ELK4, ELL2, ELOVL5, EMG1, ENDOD1, ENG, ENOSF1, ENPP1, ENPP5, ENTPD4, ENTPD5, ENTPD6, ENTPD7, EP300, EPHX2, EPN2, EPN3, EPS15, ERBB2, ERBB3, ERGIC1, ERN1, ERVH48-1, ESRP2, ETFRF1, EVA1C, EXOC4, EXOC7, FAAH, FAH, FAM120A, FAM13C, FAM156A, FAM174B, FAM219B, FAM234B, FBH1, FBXO25, FBXO9, FBXW4, FERRY3, FKBP4, FKBP5, FLII, FLNB, FNBP1, FNBP4, FNDC3A, FOLH1, FOXA1, FOXP1, FTSJ3, FXYD3, FYCO1, FYRD1, FZD4, GAB1, GABBR1, GALNT3, GALNT7, GARNL3, GATA2, GBF1, GCC2, GCNT2, GDPGP1, GFPT1, GIGYF2, GK5, GLB1L2, GLTP, GLUD1, GLUD2, GMPR, GNPNAT1, GOLGA2, GOLGA3, GOLGA4, GOLGA5, GOLGA8B, GOLGA8M, GOLGB1, GOLM1, GPD1L, GPR160, GPRASP1, GPRASP2, GPX4, GRHL2, GRINA, GRK2, GSDMB, GSTM2, GTF2IRD2B, GTF3C1, GUCY1A1, GUCY1B1, GULP1, H2AJ, H4C16, HADHA, HBP1, HDLBP, HEATR5B, HEBP1, HEBP2, HECTD4, HEMK1, HERC3, HERC6, HERPUD1, HIBADH, HID1, HIPK2, HK1, HLCS, HMG20B, HMGXB3, HOMER2, HOXA11, HOXB13, HOXC4, HOXC6, HPN, HSBP1L1, HSD17B4, HSF4, HUWE1, IDE, IDH1, IFNK, IFT38, IFT57, IFT88, IGBP1, IGF1R, IL1R1, ILK, IMMP2L, IMPACT, INAFM2, INO80D, INVS, IQANK1, IQGAP2, IQSEC1, ISCU, ITFG2, ITPR1, ITPRIPL2, IVD, JAM2, JMJD1C, KAT6A, KATNIP, KBTBD4, KCTD18, KCTD21, KDELR2, KDM2A, KDM4B, KDM5A, KDM5C, KIAA0319L, KIAA1217, KIAA1671, KIF13A, KIF13B, KIF1C, KLHL5, KLK2, KLK3, KLK4, KMT2C, KMT2D, KMT5B, L3HYPDH, L3MBTL3, LAMTOR1, LATS1, LATS2, LCLAT1, LCP1, LDAF1, LDB1, LDLRAD3, LDOC1, LETMD1, LIG3, LIMA1, LIPH, LMAN2, LMF1, LONP2, LPCAT3, LPP, LRBA, LRCH3, LRIG1, LRP6, LRRC26, LRRC59, LRRC8E, LRTOMT, LTBR, LTN1, LTO1, LYRM1, MAF1, MAFK, MAGED1, MAGED2, MALT1, MAML3, MAN2C1, MANSC1, MAOA, MAP2K4, MAP3K3, MAP7, MAPKAPK3, MARCHF8, MARK2, MATN2, MBTPS1, MCCC2, MCM3AP, MCTP2, MED12, MED13L, METTL3, MFHAS1, MGST2, MIA3, MID1IP1, MID2, MINDY3, MIOS, MKLN1, MKNK2, MKX, MLF2, MLPH, MOAP1, MON2, MPDZ, MPI, MPPED2, MPRIP, MRFAP1, MRPL41, MRPL43, MS4A14, MSMB, MTARC1, MTERF2, MTFMT, MTHFR, MTMR12, MTMR3, MXD4, MXRA5, MYH11, MYO15B, MYO1C, MYO9A, NAALADL2, NACA, NADK2, NADSYN1, NANS, NAP1L5, NAPA, NAT10, NBPF11, NBPF14, NBPF15, NBPF8, NBPF9, NBR1, NCOA2, NCOA3, NCOA4, NCOR1, NDRG2, NDST1, NDUFB10, NECTIN2, NEDD4L, NEK3, NEO1, NEU3, NF2, NFAT5, NFE2L1, NFIL3, NFIX, NFKBIA, NGLY1, NHERF2, NHLRC2, NHSL3, NIPAL2, NISCH, NIT2, NKTR, NKX3-1, NME4, NMT2, NOL12, NOP53, NOTCH2, NPHP3, NPIPB11, NPIPB15, NPIPB3, NPIPB4, NPIPB5, NPIPB8, NR2F2, NRIP1, NSMCE1, NT5C2, NT5C3B, NUDT2, NUDT4, NUMA1, NWD1, NXF1, OBSL1, OCRL, OGT, OLFML1, OMD, OPHN1, OR51E2, OSBP, OSTF1, OTUD5, OXA1L, P2RX4, P4HB, PABPC1, PAK4, PALMD, PARD3B, PBLD, PBOV1, PBX3, PCBD1, PCDH1, PCF11, PCGF3, PCMTD1, PCNX1, PCNX4, PCYT1A, PDCD11, PDE3A, PDE3B, PDE4D, PDE9A, PDGFA, PDIA5, PDK2, PDLIM5, PDPK1, PDXK, PDZD2, PES1, PEX11A, PGM3, PHB2, PHC1, PHC3, PHF12, PHF8, PHKB, PHLDB3, PI4KB, PICK1, PID1, PIEZO1, PIGH, PIK3R1, PIKFYVE, PINK1, PITPNA, PITPNC1, PITRM1, PLA2G2A, PLEKHH1, PLPP1, PLPP5, PLPP6, PLXNB2, PMEPA1, PNKD, PNPLA7, PNPO, POLI, POLR3E, POMGNT1, POMZP3, POTEB2, POTEC, POTED, POTEF, POTEH, PPARA, PPCS, PPFIBP1, PPM1A, PPM1K, PPP1CB, PPP1R13B, PPP1R1B, PPP3CA, PPP6R2, PRAC1, PREB, PREPL, PRKAA1, PRKAG2, PRKCD, PRKCH, PRKD1, PRMT2, PRPF39, PRR16, PRUNE2, PSD4, PTPN13, PTPRF, PTPRM, PTRHD1, PXN, PYROXD2, R3HDM2, RAB18, RAB1B, RAB27A, RAB27B, RAB3D, RAB4A, RAB5B, RAB6C, RABEP1, RACK1, RAD52, RALB, RALGAPA1, RALGAPA2, RANBP3L, RASSF3, RASSF8, RB1, RBL2, RBM47, RBM5, RBM6, RBMS2, RBMS3, RCAN3, RDH11, REEP6, REPS2, RERE, RESF1, REST, RETREG3, RETSAT, RFFL, RGL2, RGS10, RGS2, RHOU, RHPN2, RIC1, RNF10, RNF103, RNF13, RNF135, RNF141, RNF185, RNF41, RPL10, RPL12, RPL13, RPL13A, RPL14, RPL18A, RPL29, RPL3, RPL36, RPL7A, RPL8, RPLP0, RPLP1, RPS14, RPS18, RPS19BP1, RPS20, RPS3, RPS3A, RPS4X, RPS4Y1, RPS6, RPS6KA2, RPS8, RPS9, RRAGB, RRBP1, RRP8, RSPRY1, RSRP1, RUSF1, SARAF, SAV1, SBF2, SC5D, SCMH1, SCO1, SCYL1, SEC14L2, SEC16A, SEC22B, SEC22C, SEC23IP, SEC24B, SEC24C, SEC31A, SEC62, SECISBP2L, SEL1L, SERINC4, SERINC5, SERP1, SERPINB6, SETD7, SETX, SF1, SFRP1, SFXN4, SGMS1, SGSM2, SGSM3, SH2B1, SH3D19, SH3GLB2, SH3RF1, SHISA5, SHLD2, SHROOM1, SIDT2, SIK2, SIM2, SIRAL2, SLAIN2, SLC12A2, SLC13A3, SLC16A9, SLC22A5, SLC25A16, SLC25A23, SLC25A27, SLC25A30, SLC25A37, SLC25A6, SLC2A10, SLC2A12, SLC30A4, SLC35E1, SLC35F2, SLC37A1, SLC39A6, SLC39A7, SLC43A1, SLC44A4, SLC45A3, SLC4A4, SLC7A6OS, SLC7A8, SLC9A7, SLK, SMARCA2, SMARCC2, SMG1, SMIM14, SMURF2, SNAP23, SND1, SNRNP35, SNTB2, SNURF, SNX1, SOCS2, SON, SORD, SOX9, SPATA13, SPATA20, SPDEF, SPG11, SPOP, SPTBN2, SRP68, SRPRA, SRSF5, SRSF6, SSR4, STAMBP, STARD3NL, STAT3, STEAP1, STEAP2, STEAP4, STIM1, STN1, STX5, SUCLG2, SUOX, SUPT6H, SWAP70, SYNGR2, SYNPO2, SYT7, SYVN1, TAB3, TACC2, TACSTD2, TADA2B, TAOK3, TAX1BP1, TBC1D14, TBC1D17, TBC1D8B, TBL1X, TBL1Y, TBX3, TC2N, TCAF1, TCEA3, TCEAL8, TCF25, TCTA, TEAD3, TEX2, TFCP2, THADA, THRAP3, THRB, THUMPD1, TJP1, TLE1, TLE3, TM7SF2, TM9SF3, TMBIM1, TMC4, TMC6, TMCC1, TMEM109, TMEM115, TMEM134, TMEM141, TMEM167B, TMEM184A, TMEM184C, TMEM203, TMEM205, TMEM25, TMEM254, TMEM256, TMEM268, TMEM50B, TMEM54, TMEM63A, TMEM87A, TMPRSS2, TNFSF10, TNFSF12, TNKS2, TNRC6C, TNS1, TNS2, TOB1, TOB2, TOM1L2, TOX4, TP53INP1, TPD52, TPT1, TRAF4, TRAP1, TRIB1, TRIM25, TRIM27, TRIM5, TRIM68, TRIM8, TRIP11, TRMT44, TRPC4AP, TRPM4, TRPV6, TSC22D1, TSC22D3, TSLIG3A, TSPAN1, TSPAN13, TSPAN31, TSPAN8, TSPAN9, TSPYL2, TTC12, TTC17, TTC19, TTC3, TTC6, TTC8, TTI1, TUB, TUBGCP6, TULP3, TUT7, TVP23B, TXNDC11, UAP1, UBA1, UBE2G1, UBE4A, UBE4B, UBXN6, UEVLD, UFC1, ULK2, UNC13B, UPRT, URGCP, URI1, UROS, USO1, USP10, USP25, USP47, USP54, UTP14C, UTRN, VAMP1, VAMP2, VCP, VMAC, VPS13D, VPS26B, VPS39, VPS51, VPS53, VPS54, WASHC2A, WBP11, WBP1L, WBP2, WDR13, WDR45B, WDR46, WDR5B, WHAMM, WIPI1, WLS, WNK1, WWC2, WWP1, WWP2, XBP1, XPO6, XYLT2, YAP1, YBX3, YIPF1, YIPF2, YPEL5, ZBTB10, ZBTB16, ZBTB39, ZBTB4, ZBTB43, ZC3H12A, ZC3H14, ZC3H7B, ZCCHC2, ZCCHC24, ZDHHC5, ZDHHC7, ZFHX3, ZFP28, ZFPL1, ZFX, ZFYVE21, ZG16B, ZHX2, ZKSCAN1, ZMAT1, ZMIZ1, ZMYND11, ZNF106, ZNF217, ZNF227, ZNF233, ZNF234, ZNF239, ZNF263, ZNF28, ZNF320, ZNF33A, ZNF350, ZNF362, ZNF385B, ZNF415, ZNF417, ZNF419, ZNF432, ZNF443, ZNF462, ZNF507, ZNF528, ZNF532, ZNF540, ZNF561, ZNF562, ZNF577, ZNF586, ZNF587, ZNF587B, ZNF613, ZNF614, ZNF615, ZNF616, ZNF649, ZNF652, ZNF676, ZNF692, ZNF701, ZNF737, ZNF761, ZNF79, ZNF790, ZNF814, ZNF827, ZNF83, ZNF841, ZNF845, ZNF846, ZNF860, ZNF862, ZNF880, ZNF888, ZSCAN32, ZSWIM8, ZZEF1

Column: 12885_2017_Article_3729.nxml--Gene
Caption: 3 newly defined cohorts and common genes between > 2 pair-wise LIMMA comparisons (Table **6**)  Differentially expressed genes common to 2 or more LIMMA comparisons between: 9 prototypical SCPC, 9 prototypical AdCa, and 4 atypical SCPC, with associated centroidsTPX2CHEK1CKAP2LHMMRCDCA2KIF15ARHGAP11BANLNWDHD1NCAPG2TMPOKIF2CCASC5DLGAP5TIMELESSHMGB2IQGAP3MKI67STMN1PBKSKA3ARHGAP11ATOP2AE2F7HJURPCDC7BRIP1KIF11UBE2CPTTG1NCAPGHIST1H2AJCENPFASPMCITNEK2CDKN2CHIST1H2BOMELKNDC80HIST1H4CCENPKGINS1CDKN3CNIH2ESCO2NUF2NUSAP1KIF23CDK1FBXO5CDC20PLK4HIST1H3BCCNB1SGOL1CENPEDEPDC1BCLSPNCENPWFANCILIN9DNMT1KIF4BESPL1EZH2LMNB1CEP55WDR76TUBB2BDTLKIF18AGTSE1TROAPBUB1RN7SL720PSPAG5MYLK-AS1CCND1KLK3KLK2ZNF615TMPRSS2NKX3-1PMEPA1HOXB13KLK4SNORA59AACPPFOLH1TRGC1ZNF350BMPR1BDSC2PDE3BFOLH1BZNF613RNF138P1GCNT2SLC45A3PRR16ZNF614TULP3MID2ZG16BTRGC2ERGIC1NCOR1SPDEFALG13POTEFGRHL2SH3RF1CREB3L4CAMKK2WNK1ZNF649PPAP2AC1orf116ABCC4ARHGAP6RAB27BZNF432ENOSF1AMELXSLC30A4THRBHEATR5BCROTSLC44A4TTC19AADATZNF616CCDC160STEAP2ADPRMTBX3AREEF2ZNF880HERC3NEDD4LARSD-AS1ZNF33AMIOSCPNE4ARSDIQGAP2ACACAMALT1KIAA1551KIAA1244REPS2RASSF3ADIPOR2CLK4AMD1SLC35F2SCMH1ALDH6A1PDE9AKDM5AANKRD50C1orf21GNB2L1RANBP3LIGBP1PPAPDC1BMSMBC12orf4ZNF577ZNF841RN7SL97PPOTEHPOTEH-AS1FAM115A
Genes (166): AADAT, ABCC4, ACACA, ACP3, ADIPOR2, ADPRM, ALDH6A1, ALG13, AMD1, AMELX, ANKRD50, ANLN, AR, ARFGEF3, ARHGAP11A, ARHGAP11B, ARHGAP6, ARSD, ASPM, BMPR1B, BRIP1, BUB1, C1orf116, C1orf21, CAMKK2, CCDC160, CCNB1, CCND1, CDC20, CDC7, CDCA2, CDK1, CDKN2C, CDKN3, CENPE, CENPF, CENPK, CENPW, CEP55, CHEK1, CIT, CKAP2L, CLK4, CLSPN, CNIH2, CPNE4, CREB3L4, CROT, DEPDC1B, DLGAP5, DNMT1, DSC2, DTL, E2F7, EEF2, ENOSF1, ERGIC1, ESCO2, ESPL1, EZH2, FANCI, FBXO5, FERRY3, FOLH1, GCNT2, GINS1, GRHL2, GTSE1, H2AC14, H2BC17, H3C2, H4C3, HEATR5B, HERC3, HJURP, HMGB2, HMMR, HOXB13, IGBP1, IQGAP2, IQGAP3, KDM5A, KIF11, KIF15, KIF18A, KIF23, KIF2C, KIF4B, KLK2, KLK3, KLK4, KNL1, LIN9, LMNB1, MALT1, MELK, MID2, MIOS, MKI67, MSMB, NCAPG, NCAPG2, NCOR1, NDC80, NEDD4L, NEK2, NKX3-1, NUF2, NUSAP1, PBK, PDE3B, PDE9A, PLK4, PLPP1, PLPP5, PMEPA1, POTEF, POTEH, PRR16, PTTG1, RAB27B, RACK1, RANBP3L, RASSF3, REPS2, RESF1, SCMH1, SGO1, SH3RF1, SKA3, SLC30A4, SLC35F2, SLC44A4, SLC45A3, SPAG5, SPDEF, STEAP2, STMN1, TBX3, TCAF1, THRB, TIMELESS, TMPO, TMPRSS2, TOP2A, TPX2, TROAP, TTC19, TUBB2B, TULP3, UBE2C, WDHD1, WDR76, WNK1, ZG16B, ZNF33A, ZNF350, ZNF432, ZNF577, ZNF613, ZNF614, ZNF615, ZNF616, ZNF649, ZNF841, ZNF880
